Gene lists read by software from the paper's tables and supplementary files (Rummagene). Names were converted to human gene symbols, whatever the organism studied; row order is not kept.

Genes (9): BRAF EGFR ERBB3 FGFR2 HRAS JAK2 KRAS NRAS PIK3CA
Column: main.nxml-Table_1-Genomic_Alteration

Genes (9): AKT1 ERBB2 ERBB3 FGFR2 HRAS JAK2 MAP2K1 NRAS PIK3CA
Column: mmc1.docx-0-Subject_age_years

Paper: PMC10850121
